Paper: PMC5360579
Gene lists read by software from the paper's tables and supplementary files (Rummagene). Names were converted to human gene symbols, whatever the organism studied; row order is not kept.

Column: mmc1.xlsx-Tab_2-Supplemental_Table_2_Frequencies_of_CYP450_allelic_variants_in_different_African_populations
Caption: Supplemental Tables Tab 1: Frequency data for principal components analysis Tab 2: Frequencies of CYP450 allelic variants in different African populations Tab 3: Clinically relevant substrates of CYP450 enzymes Supplemental References
Genes (10): CYP3A4, CYP1A2, CYP2A6, CYP2B6, CYP2D6, CYP2C8, CYP2E1, CYP1A1, CYP2C9, CYP3A5

Column: mmc1.xlsx-Tab_3-Enzyme
Genes (11): CYP2A6, CYP1A1, CYP2C8, CYP2D6, CYP2C19, CYP1A2, CYP2B6, CYP2C9, CYP3A4, CYP3A5, CYP2E1
